Paper: PMC3332570
Gene lists read by software from the paper's tables and supplementary files (Rummagene). Names were converted to human gene symbols, whatever the organism studied; row order is not kept.

Column: bas023.nxml--Tat_binding
Caption: further analysed the most frequent interaction participants involved in this type of interaction. In **Table 5**  Top 10 most frequent binding participants with the HIV-1 Tat geneP-TefbCyclin T1TBPCDK7CCNHITGAVITGB3CREBBPGTF2H3ERCC2Total interactants
Genes (8): ERCC2, GTF2H3, ITGB3, CCNH, TBP, ITGAV, CREBBP, CDK7
